Gene lists read by software from the paper's tables and supplementary files (Rummagene). Names were converted to human gene symbols, whatever the organism studied; row order is not kept.

Genes (14): CCL18, CCL2, CCL5, CCR1, CCR3, CD86, CXCL10, HMBS, HPRT1, IL6, PTGS2, RPL13, TBP, YWHAZ
Column: 2353240.f1.docx-0-gene
Caption: Supplemental figures Supplemental Figure 1: Schematic illustration of generation of conditioned media from rMAPC and application to macrophages (MΦ). Supplemental Figure 2: Macrophage-primed rMAPC increase mRNA expression of chemokines. CCL2, CCL5 and CXCL10 mRNA expression in rMAPC treated with SN of LPS-activated macrophages, SN of naïve macrophages (-LPS-SN) or LPS. Results are shown as fold differences in comparison to SN of naïve macrophages. Expression of target genes was normalized against expression of 14-3-3 protein zeta/delta (YWHAZ) and TATA-binding protein (TBP). Mean values ± SEM are from 5 experiments. Asterisks (∗) indicate statistical significant difference with SN of naïve macrophages. Data were analyzed with one way ANOVA followed by Dunnett's multiple comparison test. ∗p≤0.05, ∗∗p≤0.01 and ∗∗∗p≤0.001

Paper: PMC5529661
